Paper: PMC10964547
Gene lists read by software from the paper's tables and supplementary files (Rummagene). Names were converted to human gene symbols, whatever the organism studied; row order is not kept.

Column: 40246_2024_599_MOESM10_ESM.xlsx-Sheet1-Unnamed_3
Genes (22): ADAMTS16, ANO1, CHST8, DLGAP2, FBRSL1, GABRG3, GRB10, ISM1, KCNK9, KCNQ1, LIN28B, MEST, NTM, OBSCN, OSBPL5, PLAGL1, PRDM16, RASGRF1, TSHZ3, UBE3A, ZFAT, ZIM2
